Source: Rummagene, which extracts columns of genes from supplementary tables. Genes are given as human symbols even where the study used another organism, and not in the table's order.

Genes (8): CSF2 CXCL1 DKK1 DUSP5 FGF5 FOS GADD45G SGK1
Column: cells-09-01226.nxml--Unnamed_3

Paper: PMC7290395
